Paper: PMC3199230
Gene lists read by software from the paper's tables and supplementary files (Rummagene). Names were converted to human gene symbols, whatever the organism studied; row order is not kept.

Column: 1755-8794-4-70-S3.XLS-Map_NvA_151_Agilent-Gene; 1755-8794-4-70-S8.XLS-Sheet1-Gene
Caption: multi-gene models, features were mapped on a many-by-many basis between the training dataset (Affymetrix HGU1**3**)  Additional file 3Mapping the ALL IPF Gene Signature to GSE10667 (Table S1). 148 out of 151 (98.0%) possible features from the training dataset were mapped to corresponding features of the validation dataset on a many-by-many basis  Click here for file
Genes (130): ZNF785 AKAP12 LMCD1 COL1A1 MECOM ROGDI RIPOR2 ADGRG3 LRRC39 RNF150 H1-6 DDB2 TSHZ2 TCEAL7 PDGFRA FMO5 CACNB3 NSUN5 ANTXR1 HGSNAT LRRC17 PPP2R5E PEX12 NAPEPLD TRADD BTNL8 PTGFRN ST13 AOX1 RGS10 PDE4D PHLDA3 ZNF573 INSIG1 MAOA LSMEM1 ZNF423 ANO1 SLC26A8 GPX8 CDCP1 PLPPR4 ACP3 ARG1 CFH PFKFB2 GRK3 MZF1 FOXO1 HAPSTR1 DNM2 ZNF33A KDM7A COL8A2 CXXC5 VPS37A TAFA2 AASS PLXDC1 FAM107A RPS27L ASPM ELL2 AFF2 PDLIM5 SERPINA3 SSH2 CCNL1 ADM REPS2 ECM2 IDI1 TSPAN11 ROBO2 MATCAP1 ZNF260 ZMAT3 COL3A1 NCOA3 L3MBTL1 TIMP4 SMARCC1 TTC3 PHPT1 TOP6BL SUPT7L STMN1 FGF1 PLIN5 SRPX CXCL12 SCARA3 CCL26 NFIL3 TM7SF3 ENC1 SSPN TYMS SDR16C5 BCL6 FNDC1 MDK PSD3 MAMLD1 HSPA14 CEBPD NUDT16 SLC25A37 IGFBP7 IL1R2 MTSS1 NREP PPIP5K1 CRIP1 RFFL ETNK1 ITGB8 ASPN DYRK2 ROBO1 ZNF562 SELENOW IL18RAP COL15A1 CDCA7 RTP4 TMTC1 LDLR GRB10 ABCC3

Column: 1755-8794-4-70-S3.XLS-Map_NvA_151_Agilent-EnsembleIDs
Genes (128): MECOM PFKFB2 ASPM COL8A2 TM7SF3 LMCD1 PHLDA3 MTSS1 SLC25A37 DDB2 AASS CACNB3 RFFL PSD3 PPP2R5E CDCA7 ROBO2 SELENOW PLXDC1 ELL2 NUDT16 TSHZ2 FMO5 MDK ZNF573 ROGDI SMIM10L2A ITGB8 PLIN5 SLC26A8 IL1R2 CCNL1 ZNF785 DYRK2 ABCC3 RTP4 CFH REPS2 ZMAT3 IGFBP7 TAFA2 SSPN RNF150 NAPEPLD TOP6BL HAPSTR1 H1-6 RIPOR2 ADGRG3 PTGFRN KDM7A BCL6 FGF1 ROBO1 STMN1 LRRC39 LDLR TSPAN11 PDE4D ZNF423 SPATS2L TIMP4 COL3A1 TYMS PDLIM5 SRPX TTC3 DNM2 MATCAP1 AFF2 ECM2 ENC1 SCARA3 ZNF562 INSIG1 ST13 NREP ANTXR1 MZF1 FNDC1 TCEAL7 NCOA3 GRB10 RGS10 SDR16C5 SUPT7L PDGFRA ADM CCL26 IDI1 IL18RAP PHPT1 HGSNAT PEX12 MAMLD1 ZNF33A FAM107A HSPA14 L3MBTL1 CXXC5 PLPPR4 CRIP1 COL15A1 NFIL3 ANO1 ASPN SSH2 TRADD CDCP1 FOXO1 ACP3 NSUN5 TMTC1 LSMEM1 PPIP5K1 COL1A1 ETNK1 GPX8 RPS27L LRRC17 AKAP12 ARG1 MAOA SMARCC1 AOX1 SERPINA3 CXCL12 GRK3

Column: 1755-8794-4-70-S4.XLS-SUPPLEMENTAL_TABLE_5-Gene; 1755-8794-4-70-S9.XLS-Sheet1-Gene
Caption: a many-by-many basis between the training dataset (Affymetrix HGU133 Plus 2.0) and GSE10667 dataset (Agilent-01**4**)  Additional file 4Mapping the IPF Biopsy Gene Signature to GSE10667 (Table S2). 151 out of 153 (98.7%) possible features from the training dataset were mapped to corresponding features of the validation dataset on a many-by-many basis  Click here for file
Genes (122): TRADD MAOA MAFF MED26 CRIP1 FKBP5 CXCR4 FAM107A COL8A2 AKAP12 ARMCX6 SLC25A25 PSD3 KLF6 ZEB1 LIMA1 HAPSTR1 SENP2 APOLD1 RGS10 FGF1 BCAT1 S100A12 S100A8 PER1 ZNF260 MDH1 SERPINA3 TTC3 PLPPR4 ROGDI PDGFRA HLA-DOA HNRNPDL ZNF302 NAMPT LDLR ZNF268 NREP THBS1 CEBPD CACNB3 ZMAT3 BCL6 ZSCAN2 TMTC1 RFFL LAPTM4B PLIN5 ERRFI1 ABCC4 MT1M LLGL1 DNAJC4 DYRK2 VPS37A ZNF607 ECM2 SPIDR IL1R2 TIA1 EXTL2 PHLDA3 KDM7A ADM FNDC1 SLC19A2 BTNL8 NR4A1 DEPDC7 CCL26 VWA1 ENC1 KPNB1 LSMEM1 NRXN1 NFIL3 VKORC1 C2orf42 ZNF248 TACC2 ANKRD46 TAFA2 ZKSCAN7 ELP3 RGS2 AASS SLCO4A1 RNF150 LUC7L3 IL18RAP NFKBIA H2AZ2 MDK ACSL1 KLF9 ROBO2 BCL2L13 PEX12 ZNF563 TSC22D3 ZBTB33 ZNF562 SIK1 GGH ZNF423 SOX4 ZNF337 GRB10 TOP6BL L3MBTL1 RBM15 RPS15A SDR16C5 NAPEPLD ETNK1 CDCA7 PIGA ZFAND5 TTC14 TCEAL7 CSRNP1

Column: 1755-8794-4-70-S4.XLS-SUPPLEMENTAL_TABLE_5-EnsembleIDs
Genes (117): ZFAND5 SMIM10L2A SIK1 TAFA2 NAMPT IL1R2 MDH1 DEPDC7 FNDC1 ZEB1 ZMAT3 RPS15A TRADD PEX12 MAOA BCL6 SLC25A25 NFKBIA THBS1 BCAT1 DYRK2 RGS10 TTC3 NAPEPLD KLF6 ANKRD46 ROBO2 LDLR SERPINA3 FKBP5 CDCA7 HNRNPDL PHLDA3 KDM7A ROGDI ZSCAN2 ECM2 ZBTB33 RFFL ZNF248 BCL2L13 ZNF607 ZNF563 SOX4 ZNF562 KLF9 LSMEM1 PSD3 MAFF IL18RAP VWA1 APOLD1 LUC7L3 ZKSCAN7 ZNF337 ADM PIGA NRXN1 RBM15 GRB10 FGF1 H2AZ2 COL8A2 ABCC4 CACNB3 SPIDR LLGL1 S100A12 ENC1 LAPTM4B PLIN5 MDK RGS2 NREP PDGFRA AKAP12 ARMCX6 RNF150 SENP2 FAM107A DNAJC4 SPATS2L GGH ERRFI1 ELP3 NFIL3 CRIP1 VKORC1 CXCR4 SLC19A2 TSC22D3 SLCO4A1 LIMA1 KPNB1 TOP6BL PER1 TCEAL7 AASS HAPSTR1 C2orf42 L3MBTL1 ZNF423 TMTC1 TTC14 MED26 TIA1 PLPPR4 MT1M SDR16C5 ACSL1 NR4A1 EXTL2 ETNK1 S100A8 CCL26 TACC2 CSRNP1

Column: 1755-8794-4-70-S7.XLS-Sheet1-Gene
Caption: genes were identified as statistically significant using a FDR threshold of 10% (Additional file **7**)  Additional file 7Differentially Expressed Genes, IPF Biopsies versus IPF Explants (Table S4). Between IPF biopsies and IPF explants, 13 probesets, corresponding to11 unique genes, are differentially expressed at a FDR threshold of 10%. A positive t-statistic indicates up-regulation in the explants relative to the biopsies  Click here for file
Genes (11): SYTL3 MAFF ERRFI1 TSC22D3 APOLD1 PER1 SERPINE1 SLC19A2 CSRNP1 PIK3R3 DUOX1

Column: 1755-8794-4-70-S5.XLS-SUPPLEMENTAL_TABLE_6-Gene; 1755-8794-4-70-S10.XLS-Sheet1-Gene
Caption: a many-by-many basis between the training dataset (Affymetrix HGU133 Plus 2.0) and GSE10667 dataset (Agilent-0148**5**)  Additional file 5Mapping the IPF Explant Gene Signature to GSE10667 (Table S3). 69 out of 70 (98.6%) possible features from the training dataset were mapped to corresponding features of the validation dataset on a many-by-many basis  Click here for file
Genes (61): HAPSTR1 PPME1 PHLDB3 MDK CRIP1 ETNK1 PSD3 BTNL8 RBM38 ASPM IFT20 TSC2 TRADD H1-6 PHLDA3 ZNF573 PDGFRA MAOA PHPT1 ATP1B1 KRT17 FUS SERPINA3 ATF7IP PTPRG ISYNA1 MATCAP1 DDR1 GRB10 SUGP2 ECM2 AOX1 ANTXR1 ZNF785 PDLIM4 TSPAN11 TTC3 FNDC1 IGFBP2 INSIG1 ANO1 PTGFRN ZNF423 DFFA MTSS1 SOS1 KLRG2 TSHZ2 TMEM63A ZMAT3 TOP6BL MECOM COL10A1 SLC6A1 ZNF33A CDH3 SERPIND1 CACNB3 VPS37A ZNF264 CHD3

Column: 1755-8794-4-70-S5.XLS-SUPPLEMENTAL_TABLE_6-EnsembleIDs
Genes (56): TMEM63A AOX1 CRIP1 TSC2 PTPRG PHLDA3 INSIG1 ETNK1 ZNF423 ZNF785 ATP1B1 PDLIM4 PPME1 MDK TRADD MECOM TSHZ2 PDGFRA ANO1 FUS CACNB3 TTC3 MAOA PHPT1 DFFA ZNF264 H1-6 COL10A1 MTSS1 HAPSTR1 TSPAN11 SUGP2 SLC6A1 KLRG2 SERPINA3 TOP6BL PTGFRN ECM2 IFT20 GRB10 PSD3 ZNF573 FNDC1 ZNF33A CHD3 ISYNA1 ASPM SOS1 SERPIND1 MATCAP1 ATF7IP RBM38 IGFBP2 CDH3 ANTXR1 ZMAT3
